Gene lists read by software from the paper's tables and supplementary files (Rummagene). Names were converted to human gene symbols, whatever the organism studied; row order is not kept.

Genes (8): MMP9, CXCR4, PTGS2, ERBB2, STAT1, HIF1A, HSP90AA1, ESR1
Column: life-15-00406.nxml-Table_2-Symbol

Paper: PMC11944152
